Paper: PMC7882720
Source: Rummagene, which extracts columns of genes from supplementary tables. Genes are given as human symbols even where the study used another organism, and not in the table's order.

Column: fgene-12-620472.nxml--Gene_name; fgene-12-620472.nxml--Gene_ref_gene
Caption: pancreatic adenocarcinoma, and two mutation sites in TTN in her gingival squamous cell carcinoma (**Table 3**)  Summary of mutations verified by Sanger sequencingMUC16RPGRIP1LERICH3TTNRGSL1OBSCN
Genes (6): ERICH3, MUC16, OBSCN, RGSL1, RPGRIP1L, TTN
